Source: Rummagene, which extracts columns of genes from supplementary tables. Genes are given as human symbols even where the study used another organism, and not in the table's order.

Genes (9): SCD, DLAT, ACLY, LDHB, GAPDH, LDHA, SREBF1, FASN, SREBF2
Column: 12935_2025_Article_3656.nxml-Table_1-Gene

Paper: PMC11773875
